Source: Rummagene, which extracts columns of genes from supplementary tables. Genes are given as human symbols even where the study used another organism, and not in the table's order.

Genes (5): RUNX2 TNFSF11 TNFRSF11A TNFRSF11B MMP9
Column: jir-18-12599.nxml-Table_2-Gene

Genes (27): SHH NOS3 REN BMP2 AR G6PD KDR MAPK10 MAPK8 AKR1B1 EGFR DPP4 WAS FGFR1 PPARG ALB SHBG GABBR1 MAPK14 RXRA FGFR2 PPARA ADAM17 MET NR1H4 ESR1 GSTP1
Column: jir-18-12599.nxml-Table_3-Gene_Name

Paper: PMC12442900
